Source: Rummagene, which extracts columns of genes from supplementary tables. Genes are given as human symbols even where the study used another organism, and not in the table's order.

Genes (273): AHR, AIRE, AR, ATF1, ATF2, ATF3, BACH1, BATF, BCL11A, BCL11B, BCL3, BCLAF1, BCOR, BDP1, BHLHE40, BMI1, BRCA1, BRF1, BRF2, CBFB, CBX3, CCND1, CCNE1, CCNT2, CDKN1B, CDKN2AIP, CDX2, CEBPA, CEBPB, CEBPD, CEBPZ, CHD1, CHD2, CHD7, CIITA, CLOCK, CNOT3, CREB1, CREM, CRX, CTCF, CTNNB1, CUX1, DACH1, DLX4, E2F1, E2F2, E2F4, E2F6, EBF1, EED, EGR1, ELF1, ELK1, ELK4, EP300, EPAS1, ERG, ESR1, ESR2, ESRRA, ESRRB, ETS1, ETS2, EZH2, FLI1, FOS, FOXA2, FOXM1, FOXP2, FOXP3, GABPB1, GATA1, GATA2, GATA3, GATA4, GFI1B, GLI1, GLIS2, GTF2B, GTF3C2, HCFC1, HDAC2, HDAC8, HEY1, HIF1A, HMGN3, HNF1A, HNF1B, HNF4A, HNF4G, HOXD13, HSF1, HTT, IKZF1, ILF2, ILF3, IRF1, IRF3, IRF4, IRF6, IRF8, JARID2, JUN, JUNB, JUND, KAT2A, KDM5A, KDM5B, KDM6A, KLF1, KLF2, KLF4, KLF5, KLF9, KRT7, LMO2, LMO4, LMX1B, LYL1, MAFK, MAX, MAZ, MBD4, MEF2A, MEF2C, MEIS1, MITF, MTA3, MTF2, MXI1, MYB, MYBL1, MYBL2, MYC, MYCN, NACC1, NANOG, NCOA1, NCOR1, NELFE, NEUROD1, NFATC1, NFE2, NFE2L2, NFIC, NFKB1, NFYA, NFYB, NOD2, NOTCH1, NR0B1, NR1I2, NR2C2, NR2F2, NR3C1, NR4A1, NR4A2, NRF1, PADI4, PAX3, PAX5, PBX3, PCGF2, PDX1, PHC1, PHF8, PLAGL2, PML, POLE, POLR2A, POLR3A, POU2F2, POU3F2, POU4F1, POU5F1, PPARD, PPARG, PPARGC1A, PRDM1, RAD21, RARA, RARG, RBM15, RCOR1, RCOR2, RCOR3, REST, RFX5, RNF2, RUNX1, RUNX3, RXRA, SALL1, SALL4, SETDB1, SIN3A, SIN3B, SIRT3, SIRT6, SMAD1, SMAD2, SMAD3, SMAD4, SMARCA4, SMARCB1, SMARCC1, SMARCC2, SMC3, SOX17, SOX2, SOX4, SP1, SP2, SP3, SP4, SPI1, SREBF1, SREBF2, SRF, STAT1, STAT2, STAT3, STAT4, STAT5A, STAT5B, STAT6, SUZ12, TAF1, TAF7, TAL1, TARDBP, TBL1XR1, TBP, TBX3, TCF12, TCF3, TCF4, TCF7L2, TCOF1, TEAD4, TET1, TFAP2A, TFAP2C, TFEB, THAP1, THAP11, TP53, TP63, TRIM28, UBTF, UPF1, USF1, USF2, VDR, WRNIP1, WT1, XRCC4, YAP1, YY1, YY2, ZBTB33, ZBTB7A, ZBTB7B, ZEB1, ZFP42, ZFPM2, ZNF143, ZNF148, ZNF217, ZNF263, ZNF274, ZZZ3
Column: Table7.xlsx-Supplementary_Table_7A-Supplementary_Table_7A_Enriched_transcription_factors_in_all_Group_1_genes

Genes (265): AHR, AIRE, AR, ATF1, ATF2, ATF3, BACH1, BCL11A, BCL11B, BCL3, BCLAF1, BCOR, BDP1, BHLHE40, BMI1, BRCA1, BRF1, BRF2, CBFB, CBX3, CCND1, CCNE1, CCNT2, CDKN1B, CDKN2AIP, CEBPA, CEBPB, CEBPD, CEBPZ, CHD1, CHD2, CHD7, CIITA, CLOCK, CNOT3, CREB1, CREM, CRX, CTCF, CTNNB1, CUX1, DACH1, E2F1, E2F2, E2F4, E2F6, EED, EGR1, ELF1, ELK1, ELK4, EP300, EPAS1, ERG, ESR1, ESR2, ESRRA, ESRRB, ETS1, ETS2, EZH2, FLI1, FOS, FOXA2, FOXM1, FOXP2, FOXP3, GABPB1, GATA1, GATA2, GATA3, GATA4, GFI1B, GLI1, GLIS2, GTF2B, GTF3C2, HCFC1, HDAC2, HDAC8, HEY1, HIF1A, HMGN3, HNF1A, HNF4A, HNF4G, HOXD13, HSF1, HTT, IKZF1, ILF2, ILF3, IRF1, IRF3, IRF4, IRF6, IRF8, JARID2, JUN, JUNB, JUND, KAT2A, KDM5A, KDM5B, KDM6A, KLF1, KLF2, KLF4, KLF5, KLF9, KRT7, LMO2, LMO4, LMX1B, LYL1, MAFK, MAX, MAZ, MBD4, MEF2A, MEF2C, MEIS1, MITF, MTA3, MTF2, MXI1, MYB, MYBL1, MYBL2, MYC, MYCN, NACC1, NANOG, NCOA1, NCOR1, NELFE, NEUROD1, NFATC1, NFE2, NFE2L2, NFIC, NFKB1, NFYA, NFYB, NOD2, NOTCH1, NR0B1, NR1I2, NR2C2, NR2F2, NR3C1, NR4A1, NR4A2, NRF1, PADI4, PAX3, PAX5, PBX3, PCGF2, PDX1, PHC1, PHF8, PLAGL2, PML, POLE, POLR2A, POLR3A, POU2F2, POU3F2, POU4F1, POU5F1, PPARD, PPARG, PPARGC1A, PRDM1, RAD21, RARA, RARG, RBM15, RCOR1, RCOR2, RCOR3, REST, RFX5, RNF2, RUNX1, RUNX3, RXRA, SALL1, SALL4, SETDB1, SIN3A, SIN3B, SIRT3, SIRT6, SMAD1, SMAD2, SMAD3, SMAD4, SMARCA4, SMARCB1, SMARCC1, SMARCC2, SMC3, SOX2, SP1, SP3, SP4, SPI1, SREBF1, SREBF2, SRF, STAT1, STAT2, STAT3, STAT4, STAT5A, STAT5B, STAT6, SUZ12, TAF1, TAF7, TAL1, TARDBP, TBL1XR1, TBP, TBX3, TCF12, TCF3, TCF4, TCF7L2, TCOF1, TEAD4, TET1, TFAP2A, TFAP2C, TFEB, THAP1, THAP11, TP53, TP63, TRIM28, UBTF, UPF1, USF1, USF2, VDR, WRNIP1, WT1, XRCC4, YAP1, YY1, YY2, ZBTB33, ZBTB7A, ZBTB7B, ZEB1, ZFP42, ZFPM2, ZNF143, ZNF148, ZNF217, ZNF263, ZNF274, ZZZ3
Column: Table7.xlsx-Supplementary_Table_7B-Supplementary_Table_7B_Enriched_transcription_factors_in_unique_Group_1_genes_in_comparison_with_Week_4_DEGs

Genes (219): AHR, AIRE, AR, ATF2, ATF3, BACH1, BATF, BCL11A, BCLAF1, BHLHE40, BMI1, BRCA1, BRF1, BRF2, CBFB, CBX3, CCND1, CCNE1, CCNT2, CDKN1B, CDKN2AIP, CDX2, CEBPA, CEBPB, CEBPD, CEBPZ, CHD1, CHD7, CIITA, CLOCK, CREB1, CREM, CTCF, CTNNB1, CUX1, DLX4, E2F1, E2F2, E2F4, E2F6, EBF1, EED, EGR1, ELF1, ELK1, EP300, EPAS1, ERG, ESR1, ESR2, ESRRA, ESRRB, ETS1, ETS2, EZH2, FLI1, FOS, FOXA2, FOXM1, FOXP2, FOXP3, GABPB1, GATA1, GATA2, GATA3, GATA4, GFI1B, GTF2B, GTF3C2, HCFC1, HDAC2, HDAC8, HEY1, HIF1A, HNF1A, HNF1B, HNF4A, HNF4G, HOXD13, HSF1, HTT, IKZF1, ILF2, ILF3, IRF1, IRF3, IRF4, IRF6, IRF8, JARID2, JUN, JUNB, JUND, KAT2A, KDM5A, KDM5B, KDM6A, KRT7, LMO2, LMO4, LYL1, MAX, MBD4, MEF2A, MEF2C, MITF, MTF2, MXI1, MYB, MYBL2, MYC, MYCN, NANOG, NCOA1, NCOR1, NEUROD1, NFATC1, NFE2L2, NFIC, NFKB1, NFYA, NFYB, NOD2, NOTCH1, NR0B1, NR1I2, NR2C2, NR3C1, NR4A1, NR4A2, NRF1, PADI4, PAX3, PAX5, PCGF2, PHC1, PHF8, PML, POLE, POLR2A, POLR3A, POU5F1, PPARD, PPARG, PPARGC1A, PRDM1, RAD21, RARA, RARG, RCOR1, REST, RFX5, RNF2, RUNX1, RUNX3, RXRA, SALL4, SETDB1, SIN3A, SIN3B, SIRT3, SMAD1, SMAD2, SMAD3, SMAD4, SMARCA4, SMARCB1, SMARCC1, SMARCC2, SMC3, SOX17, SOX4, SP1, SP2, SP3, SP4, SPI1, SREBF1, SRF, STAT1, STAT2, STAT3, STAT4, STAT5A, STAT5B, STAT6, SUZ12, TAF1, TAF7, TAL1, TARDBP, TBL1XR1, TBP, TCF3, TCF4, TCF7L2, TCOF1, TFAP2A, TFEB, THAP1, THAP11, TP53, TP63, TRIM28, UBTF, UPF1, USF2, VDR, WRNIP1, WT1, XRCC4, YAP1, YY1, ZBTB33, ZBTB7A, ZBTB7B, ZEB1, ZNF263, ZZZ3
Column: Table7.xlsx-Supplementary_Table_7C-Supplementary_Table_7C_Enriched_transcription_factors_in_Group_1_genes_overlapped_with_Week_4_DEGs

Paper: PMC12748245
